Gene lists read by software from the paper's tables and supplementary files (Rummagene). Names were converted to human gene symbols, whatever the organism studied; row order is not kept.

Genes (2102): MPZL3 NANOS1 CRYL1 AP3M2 TNFAIP2 F2RL2 MED4 LSP1 MAZ RPRD1A SHLD2 CYP4F2 KRT222 SFI1 MEIS2 ALPK1 SFPQ RAB36 SCAI ZNF770 NOL9 MAP3K10 MYLK2 RAE1 SLC20A1 ITGB7 HPCAL1 FBXO3 SARM1 RAB27B NFS1 LPP ACOX2 CFDP1 IL1R2 VWA8 ITPRID2 CAPN5 LRRC20 NREP GZF1 CFH LBH RGS9BP ARMC8 TMEM254 ZNF22 MFSD6 KCNQ2 ATP11C TMEM212 KIF21B F3 IL6 CASP8 MTCH2 C1orf116 COL5A2 VMP1 LDHA ZEB1 PPM1F TRAF4 SLPI VGLL4 FBXL17 CRY2 EXOSC9 DCPS TERT SEC23B GCHFR IFITM2 FNBP1 ZNF343 PPP1R26 PRC1 TIMM23B CSPG5 PNMA2 ZNF428 THADA KCNMA1 PCDHA4 GNA12 DCAKD CCK CEP85L DLK2 RNF7 SYNPO OSBPL2 ASTE1 ZDHHC8 MKNK2 PSME4 TMEM117 ADORA2B TNFRSF25 KCTD15 USP6NL GLI2 DNAJC6 POLR2K CERT1 MAPT SPTSSA EFNB1 LSM14A TNPO1 H2AC17 NUMB IRS2 TM9SF4 BMERB1 CEP135 TOP2A H2AC6 BACH1 MSL2 SIK1 FSTL1 TANGO6 LYRM4 RNF121 SPTLC1 PDCD5 VANGL1 FOXD4 RAP2A SIAE ELL BRAP PITX1 DOK7 LMCD1 ANO6 ZNF329 WEE1 FUT4 DAG1 CEACAM7 DENND3 GALNT18 SPPL3 SNAI1 TAP2 CAT ZFP36L1 CDS1 RWDD2A RAB21 RABAC1 VAV2 LIN52 SRGN RBM47 MDM2 HTATIP2 RNF135 NDUFA5 RHOU TFPI PPME1 GNAI1 MTHFD1L CRB3 TRPC6 SETD3 MICB TWIST2 UQCRB BTBD7 SLC35F3 TOMM40L NRP1 MOB3B MCOLN2 ERG28 ARSI PGD NTPCR CORO2B IGSF11 NAPG BARD1 WDR37 TGFBR3 C6orf120 SLC26A2 NEDD4L CLIC3 CGGBP1 LOC100653133 PITPNA FLYWCH1 EMB AQP11 FLRT3 CLN8 TTC12 DOT1L RCN1 RFX5 CNTNAP3B MOCS1 NBEA PRRG1 PML PIGW ILKAP KDM6A PRSS22 FUBP3 PPP2CB CXCL16 ORC3 CDKL3 ST6GALNAC6 P2RX5 LRRC3 ZCCHC14 USP22 WDR73 SELENOI PRADC1 SOCS4 C15orf40 CKMT1A CEP112 CA8 HEATR5A DCTN4 SPATA33 RUNX3 NOL4L TMC8 CDK5RAP2 TAB3 ANKRD23 EFHB AASDHPPT DIS3L ADAM23 CHCHD6 ZNF282 DVL2 GPATCH4 BIK F8A2 GJA1 BBS7 ADPGK BCL6 SUCLA2 SEC14L1 IMPA2 NUDT4 IGF1R LRRC8A FEM1A SLC6A16 ZGRF1 ZNF407 VASN PI4K2A COPZ2 CACNG6 VTN TRAF3IP2 BLTP3B DDX11 LONRF3 DDHD1 PSMG4 PNPLA7 PPP3CA TMEM44 RPS6KA1 IFT20 EEA1 AMPD3 ATP2A2 PDSS2 DCLK1 NPFF ADM CLIP4 SNAP47 GKN1 ECD SCAF8 KPNA4 EXOC3L4 COL4A6 AGFG1 CEP295 H4C1 KITLG ARB2A KRT34 AKR1B15 TM4SF19 POLR2A LMO1 EEIG1 URAD FRS2 ALKBH8 WDR20 PLS1 GCNT2 LRRC24 POC1A SYDE1 TBC1D2 IFITM3 PDIA6 TFPT PPP2R3A PCGF3 SLC2A3 AGFG2 DZANK1 STK32C FTCDNL1 MICU2 LRRFIP1 MCAM FHOD1 ZSCAN29 ZNF425 FRMD6 UNKL CCR10 SYS1 ZCCHC2 PRELID2 CTAGE1 SMYD3 GRK5 GPC6 DPCD IPPK PTGS2 RPS6KA3 ACACB PDE6D NRG1 KIAA0513 RPL17 SCFD2 MAPK9 VGLL3 ZCCHC10 REST CIAO1 LARGE1 TMCC1 ARMH3 PLAAT5 UBE2L6 BACE1 PPP2R5C KIRREL1 OPLAH CXCL3 LYSET KLHL2 DCBLD2 OSBPL5 KCTD3 ING5 CREM NCF2 GRAMD4 TMEM145 LRP8 SRPX CUTC PRPF6 RABL2A PRDM13 FOXN3 TSPAN13 BABAM2 PLCG1 ZNF181 TSTD3P NUDT15 SMARCA5 BBX TNRC6A PIK3R2 NEK11 PDIA4 ZNF185 RXYLT1 CCBE1 ZNF165 ZNF124 ERC1 IRF1 C19orf25 SCMH1 AKR1C1 FANCC SPX TMEM132A RAB4B PRSS16 ANKRD30A WDR33 UHMK1 TCF15 FARS2 KDM4C SOWAHD POGLUT2 CHST1 F8A1 HOXA10 EPB41L4B CAPRIN2 RDX ZSWIM7 PRKCA EHD3 RNF11 GJC1 LAMC3 TPST2 SLC41A1 PPARGC1B TRIB1 CFAP300 FZD6 TCIM GOLGA7 TRIML2 ADAMTS10 RBM17 CTSC BCL2L13 JAK2 DCPH1 C1orf35 KMT5B LCMT2 C1orf21 UGP2 LACTB2 RTN4RL1 RPS6KC1 ZNF780A RBFOX3 FST TRABD2A BFSP1 SEMA3B ZMYM4 RELL2 HS1BP3 KEAP1 PSCA MAPK6 ADAM8 ATG7 GPD1L PACRGL EMG1 DNHD1 TUBB6 UBE2Q2 DIAPH2 CUX1 ELK3 CRNKL1 CTNNAL1 TSLIG3A VAC14 PCSK4 MINDY4 RABEPK SPOCK1 EPC1 SYTL1 POP5 KLHL5 GRK3 PFKFB2 XXYLT1 HTRA1 TLE1 H1-7 GPR137B SYT17 PBDC1 SLX4 ARHGDIB KTI12 SAT1 ICAM1 PDP2 SGK1 ADRA1B IL6ST FAM234A FBXO43 NTN4 MICAL3 HKDC1 SEC24A TRMT112 RASL10A CDK12 SLC19A2 SHANK2 AGMO CSTPP1 TNRC6C GRHL1 PCDHA11 CDK6 PHIP FOXO3 IMMT STAT3 CNIH4 IFNAR2 SDC1 CHMP4A CEP128 HIPK3 PSORS1C1 PARD3 FHIP1A GMFB SIDT2 SP9 PLEKHM1 TMPPE BICC1 ANKHD1 PEX12 DYNC2H1 PAQR9 HMOX1 SLCO4A1 RGS2 HGH1 ARHGAP42 DCLRE1B CCDC142 NINL PIGQ FBXL16 ANP32E ADGRA3 DDIT4L FAM81A FOXQ1 TP53 FOCAD ZNF891 ANKRD13C IFT54 RECK SLC4A8 TNS1 CAMK1D MADD LENG9 ANKRD29 ZNF107 SIX5 FBXO28 LANCL3 PLAU FAM91A1 RABGGTA RNF114 TDG CPT1C EFEMP1 DHRSX ADARB1 INTS13 CFAP251 CEP97 MOB4 SUCLG2 ABCA1 FGFRL1 CA5B MAP3K20 MIA2 C5orf58 UBAC2 SLCO3A1 ZDHHC11B FHOD3 CSNK1A1 RECQL5 TTC9C LAMTOR2 TTYH3 DLD TMEM191B ZNF658 IGFBP7 ZBTB7A CBR3 DDAH1 RBM3 HIPK2 ITGAV RPL37 GPAM GSR TRUB1 CHD9 TMF1 KRTAP3-1 ZKSCAN2 MAX RHOT1 PUDP RAD1 STK3 STXBP4 EXOC8 RUNX1 ARHGEF7 TIAM2 BBOF1 RRAGD GRB10 PREP EMC3 SMAD2 RASIP1 SCARA5 FAM149B1 IGFBP3 SCLT1 MGLL RSRC1 WNT3 ZNF837 ZFTRAF1 NR0B1 LPAR6 VGF KIZ MTFR1L PDE7B HYAL2 PTPRH ALOX5AP CYP1A1 NALCN AIG1 ZNF630 CYP24A1 RASEF RP9 NAGA MOB1B GFPT1 BCAP29 PLSCR4 AAMDC CCDC121 CAPS2 NMRK1 GRK6 PCBD2 BRCA2 BCAS3 FUCA1 SERF1A SFXN2 PPP2R2C ATP9B TIMD4 MED13 TRMT13 MEF2A LMTK3 TRAPPC9 WASF1 USP13 CHCHD7 STX17 IFT80 PTPN13 PHF10 GSKIP SVIL NCEH1 CDKL1 GOLGA6L6 PDE1C DOLK SERPINB9 UQCC6 TENT5B DNAJB6 MAP7D2 HOOK3 EXT1 ABCB7 PPP3R1 ASPH LZTFL1 MAP2K5 PDHB NUP50 RHOBTB1 WNT10B DCDC1 XPR1 CYBRD1 TAF12 CA2 FADD ANXA2R HHIPL1 BDKRB2 PRKD2 CXCR4 ANKRD13B MBNL2 GAREM1 OTUD6B SLC46A1 TMEM198 PARD6B FRMD8 STX2 FBLN1 ME3 ATG16L1 HMBOX1 IMMP2L PRB4 PWWP2A FGGY PDCD4 BDKRB1 ARID2 CHERP LSM14B GIPR PKD2 RNF213 SLC35C1 SCG5 ZNF532 JKAMP ARCN1 TWF1 TMEM208 COL4A4 USB1 MAP6D1 RAP1GAP GALNT6 KLHL15 MSRA FLCN ACSS1 CIT IFI30 PMP22 ZNF239 SMIM14 R3HDM2 ABCD4 CYB5R5 USP53 CCDC9 RPL27A HDAC8 TOP1MT TAPT1 MESP1 STARD10 ARMCX1 TRIM65 SSR1 SPNS2 FZD8 PRSS8 ASXL2 SLC30A6 CD68 TCEAL5 P4HTM MCPH1 TGFBRAP1 KIF3A AP1S2 NT5DC1 TPD52 USP48 TMEM88 DSCC1 EEPD1 PTGR1 TRIM46 MAP4K5 RIMKLA RAB5IF BAG1 HNRNPH3 MACF1 ST3GAL1 THNSL1 MPC1 GALE TNFRSF10D PDPR PSMG2 ZDHHC11 FRK TBL1XR1 MKRN1 TMEM158 HLA-A GRID2IP ST6GALNAC4 P4HA3 TSPAN5 CHD1 RSU1 BCAS2 HK1 SUSD3 RAD54B LRP11 FKBP11 TARDBP MMP15 SNX21 CASTOR1 HNRNPD DHRS9 TRAPPC6A TPST1 TMEM92 KLHL29 SUSD1 TMEM115 ABCC6 ATG4C ANKRD10 ATG4D GALNT11 USP39 IL27RA RWDD3 GULP1 ADGRV1 AOPEP TRAPPC12 LHFPL6 AMBRA1 IFT43 CENPQ SLC7A7 CEACAM6 TTC21A GPX3 CORO1C NUDT2 SEMA7A TIMM17B ESCO1 F2 CACFD1 CHIC1 ARNT2 MEGF8 GJD3 SH3BP4 MYL9 OSMR ATP10A PCCA APPL2 RIBC2 TBC1D13 ZNF544 CBX6 FTSJ1 GOLGA7B ARHGEF10 ARL17A WIPI1 TTC17 ANKRD46 LRRC57 NEK6 VAMP7 EXPH5 IFT172 ZNF584 TWSG1 ZNF664 IL11 C18orf32 BORA SPCS2 GADD45B PDE10A KREMEN2 NRF1 SLC7A6OS ARF6 ITPKA LRIG2 BZW1 B3GALT6 TSPAN14 IVNS1ABP ABR YRDC TCP10L MAD1L1 APP SETD4 NPIPA1 HIPK1 SEMA4G SLC46A3 SHTN1 YEATS2 B3GNT8 NEXN ZNF189 BMP4 TRAPPC14 TMEM181 RFFL LRPAP1 EMP2 MAP3K8 CPT2 ALKBH5 ETS2 ACOT11 FBXL15 YWHAH VPS41 GDPGP1 ZNF652 PROCR CDCA7 BACE2 KLF12 ELP3 GXYLT1 XPC COQ3 PSMD10 UBASH3B CDC6 IDNK ARHGAP22 RIC1 PSMC3IP NGEF AKR1B1 EXOSC6 PARP8 SUFU SUB1 ATG3 S100A2 PSD4 ANTXR1 COG3 NFIA FSAF1 ZNF395 EGFR RIN2 PSEN2 ATMIN MOXD1 RTN4RL2 CUL2 C1orf52 CDC37L1 DHRS13 MPDZ FANCL BANK1 HMGA2 CHURC1 SGCE PPP1R12A UTP25 STYXL1 NUDT3 RBM41 NUCKS1 HSPA1B GSPT2 ALCAM THAP6 ACSF2 UTP18 ARHGEF15 ACTL8 AKR1C8 PTPRK ZFTA KRT19 GSE1 CD9 C8orf82 PSPC1 ZNF469 MDFI GDF11 LRRN2 AGPAT4 GXYLT2 NICN1 ZNF614 STMN3 MFAP3L PHACTR2 SH3PXD2A GPRIN1 LOC728392 GHSR GJB3 BMS1 USP54 ENAH MDFIC FOXL1 VPS26A EYA2 ZDHHC7 CGNL1 C8orf76 UBE3B TMIGD2 PODXL2 IRF9 IGF2R CITED4 CHKB TFF1 BPNT1 CERS6 TGFBR1 ASPRV1 AUTS2 RMDN2 HYCC2 SYNE1 BBC3 PRKCD AP1S1 MCTP1 LIPE SBSN NCK2 KCTD21 CANX TMEM225B CCDC117 HIC2 ZYX NEURL1B HSF2 HNRNPLL TUG1 CDKN1B RNF19B HOMER3 OLFM1 SGCB COL18A1 PKP2 PREPL GAN IFNGR1 MRPS18B CCR7 OTUD6A MEIOC MSI2 TNFSF9 BEX3 GALNT16 DAW1 C12orf76 DDI2 CLMB GNPTAB EPDR1 TMTC4 SLC35B4 SMAD6 TMEM86B RILPL1 ADAM10 COPG2 RFTN1 CEND1 LIN7B SERINC1 SYNC SOCS5 ZNF358 CPA4 FOXS1 DRC8 NT5E PTAR1 NECAP1 DMXL1 TMC6 ZFP64 CPNE2 PTPMT1 RASSF3 AKAP8 CLMP TTC7B ARFGEF2 IKBIP FIGN GFPT2 ZNF280C EIF3J NUP35 ZNF598 DR1 BTG2 BIN1 TAF8 FBXW10B TRDMT1 CRYBG2 TTL TAOK1 AZU1 CDIP1 SMARCAL1 SCAF1 HADH SS18 FMNL1 NXPE3 EPHB2 POGLUT3 SULF2 PSD3 THAP8 ZNF821 WDR54 H2AC20 CDH1 RADIL ZFP90 LAMA3 RNF43 TOR1AIP2 DYM GCLC ELFN2 SLC47A1 HIVEP3 PTBP3 SFN FSD1L CLEC16A PLCXD1 NPTX1 CITED2 STEAP3 PEX39 YAF2 FMN1 PDCD6 CYP2U1 NECTIN2 ZNF573 PCGF5 KIF16B TNFRSF21 TPRG1L PHLDA2 GID4 FUOM DNTTIP2 KIAA1549L RPP25L ABLIM3 TOGARAM1 ZBTB3 OSGIN1 IL17RA GTPBP8 OR5H1 SDS MMADHC NCAPG WWOX MTMR2 RANBP10 SLC39A6 MGARP MIGA1 EDRF1 POU4F1 ZNF451 FKBP7 FANCA BTN2A2 PRKCI WWC3 ARHGAP27 PDLIM2 SYT1 PLXNA1 PRPF4 HABP4 GSDMB ANO10 SMAD1 MYBL2 PON3 UBALD2 SPA17 CBX7 JCAD VPS35L RBM12 GLIS3 ALDH18A1 TMEM167B AFG1L GFER NAMPT MYBL1 FERRY3 PDE6A ASB10 PEX14 LTBP1 ZNF326 ZNF26 ZDHHC14 MINDY2 CAMTA1 MRC2 HNRNPH1 PTPN9 NSMAF TSC22D3 BMPR2 CDC50A DKK3 ANXA8L1 KATNAL2 PEMT SLC22A25 LIMK2 PLA2G12A DENND1A DHPS CCDC92 PURB PTPRA RAB11A TM4SF20 C8G SSH2 FGFR1 DNAAF9 GNB1 ADGRG2 TMEM250 BCAT1 XCR1 GPR19 C2CD3 NIBAN1 AANAT GPATCH1 LBR TJP2 IKZF5 TFCP2L1 SENP6 NCKAP5 CABLES2 B3GLCT ROR1 SETDB1 EEF1B2 TTC8 PPP1R3D METTL25 SDHAF4 SHC1 DDA1 SLC6A13 PAM16 FGFBP1 GPR161 CCN2 ATG16L2 GRPEL1 PRPF19 FGB NTRK3 CMSS1 WDR70 RCHY1 CREB3L4 CDKN1C ODF2 AMOTL2 CLIC4 CERS5 SCCPDH PKD1L2 POFUT3 GPR137 GFM2 TCP11L1 TTC7A KCNE4 ADCY3 PTS ZNF316 CCDC32 CDK2AP1 ELMOD3 ALKBH1 ANPEP ATG2B CHMP4C DNAJC5 NEK4 TRIO CHPF RNF214 ALDH3A2 ME1 CNOT3 POFUT1 CDKN1A RIMS3 PITPNM2 RAB37 TBCEL CAVIN2 MIPEP TMEM168 UACA HOMER2 MYO19 MIEF2 FRA10AC1 GFOD1 NXN HYI GOLGA8R CCDC144A CMTM3 CIDEC EVC SHOX ADAR RPS6KA5 FTO TMEM256 CLCN4 LAT CNKSR3 PIGL HSPA13 UTP11 WDR19 PTPRF FBXO31 KRT33A RWDD2B SLC39A11 ZXDC HECA TES ZSWIM9 COL5A1 PRORP CDC40 CAPZA1 GTF2I PGPEP1 INCENP ACBD3 PAX7 NKAPD1 P3H2 SLC67A2 GABPB1 STARD13 TSPAN18 TMEM35B DIRAS1 MAGEB18 CPEB1 NUP188 INF2 RPL32 TNNI3 NAP1L5 CDH4 AXIN2 FIGNL2 SINHCAF MYPN EPCAM AGAP1 H4C11 EVA1A STAG2 RRAGC NOVA1 CFHR3 PAPLN ANKRD33B ASRGL1 NDUFB10 PLEKHB2 CORO7 FAM3C NABP1 WBP2 PVR HNRNPA3 CSGALNACT1 EREG RNF19A EFR3A NCOA6 ZNF256 SKA2 ARID3A SHLD1 PALD1 EIF1AX PUS3 TMEM120B KIRREL3 TOX2 KRT86 RAB42 B3GNT5 KRT18 KANK2 CUL4B AMMECR1 NAP1L2 HYAL3 CENPP DDX27 NDFIP2 PALM3 FOXF2 MSH5 VTI1A TTC39C TRMT10A KIAA1671 NUFIP2 ANKRD39 CDR2 DIDO1 DISP2 TBC1D22A PPP1R35 MDM4 C3orf80 ANKMY1 ADAMTSL5 TENT5A PXYLP1 METTL27 CDKN2A GATAD2B METTL14 SENP8 SCLY NCS1 ALG13 LY96 WIPF1 DNAJC12 SIRT5 TGM2 SLC51B C1orf226 MPI XPA CYP4F3 STT3A CRTC1 CD59 EFR3B HSPE1 PBX3 ZNF438 JUP CEACAM1 SIPA1L3 PSEN1 OTUD5 SETD7 FBXO2 PRKACB GDF15 CDHR4 SWI5 SH2B2 CAMSAP1 COL16A1 NBPF11 PRR7 SIMC1 MMP9 C1D RIMBP3 IL18RAP GARRE1 POLK SCML2 IGFL4 HSDL2 NES BNC2 ATP6V1D IFNAR1 NUP58 IFT140 OASL ZSWIM1 TMEM209 FAM53B TRIAP1 YME1L1 EFCAB11 CYTH1 TSPYL5 THSD7A KIF11 ABI2 RFC3 DCAF11 CENPA MMP7 HSP90AA1 AKR1B10 XPO5 STIL HSPA4L FZD5 ACACA NPAS2 ATF6B SRGAP1 SMNDC1 CYP4F11 ABCC3 AHI1 NBDY FAM3A ATG10 ARID1B TK2 SLC40A1 DNAJC19 GNRH2 HLA-B ASAP3 ARHGEF16 MSANTD3 CPLX2 ARHGEF5 SIRPA RIDA CRYZ RPIA ANKRD18B NPC1 KATNAL1 MYOM2 EZH1 CASP5 UAP1L1 ATP6V1E2 FCF1 MREG TP53BP1 CYP4F8 CHSY1 PEAK1 GNAZ BLVRB JAG1 CSNK2A2 CYP17A1 TST MAP3K4 BET1L DELE1 ENPP4 ENDOD1 F2R PDE4D QTMAN INPP4A NKAIN4 LEKR1 THY1 AIFM2 ANXA1 OPN3 LYPLA1 SIRT6 SACS NOLC1 CCDC80 SMOC1 CBFA2T2 SPAG16 BRIX1 AXL IKZF4 RIOK3 SLIT3 ZYG11A CCL26 CEP63 DNMT3A TUSC2 HES6 PPP1R12C SIKE1 MCF2L ZMIZ2 CPNE7 RAD50 PPP1R2 GREM1 STAT1 TUB AP4E1 CACNG7 MRS2 MTRES1 CCNG1 SIPA1L2 DAGLB RAB31 LUZP1 GPX2 C11orf87 TRMT11 AHNAK NCOA3 ITGA6 POLD3 OSBPL6 MSL3 TCTN1 CALML4 CERK DNAJC4 MORN4 LPIN3 PITHD1 SLC7A2 LTN1 ZBED5 SPSB2 UBE2Z BCAS4 ST6GAL2 RBM33 PDGFA ANKS6 TCEAL6 GLRX ARHGAP26 NCAPH2 SELENOK PCOLCE2 MAGED4B INA NT5M DAPK2 UBE2E1 SERF1B TMED9 ST6GAL1 PRR4 CCND1 CRK DENND2D CAMKMT MYLK PDS5A TSG101 VWA1 NACC1 SAMTOR PSMF1 PRR14 TUBGCP4 LIMS2 MOB1A TTC38 ABCE1 TFAP2A PPIA ANOS1 PSIP1 SLCO2B1 LGALS8 PKP4 TBC1D16 ATL3 CCN5 BBS12 PHC2 ITPR1 TPPP ALS2CL PTGFRN PSMB10 HOXD1 METTL21A TASOR BRD4 ATP6V1C1 KRT8 LAMP2 LIN28B CEBPG BIRC3 FJX1 SAMD4A FNBP4 NIPAL4 BCL2A1 BICRAL KIF21A ZFAND2B AP1S3 ZNF814 ZNF148 NAP1L4 TMBIM4 POGLUT1 ZBTB24 MED20 MED30 HIP1 TET1 KCNG1 EVL CYP4F12 ASPSCR1 VAV1 LFNG UQCC1 PCYOX1L PRKD3 CDCP1 UBE2D4 ANKRD36B SRF CKAP2L LONRF2 ATRX H4C5 RBMS1 ATAD2B POLR1E PTER FAM107B THAP10 TCF4 HAS2 KCTD14 PRR11 AP4M1 ERICH5 KCNK1 ATAD5 AKTIP CDCA4 PTPN3 NEDD9 LAMA4 CCDC74B NHLH2 SPP1 SRGAP2C TMEM263 KLHL8 TUBB2B C2orf42 INTS6 ZNF254 TCAF2 PIGH CHIC2 CHRNA7 CXADR RHBDD1 OLFML2A PTPN6 SESTD1 RAET1E PIGZ RETREG1 ELP4 FBXL20 KLHL11 SART1 PIF1 USPL1 CSTF3 ZSCAN5A APOH ENOX2 PRR15L LIPH KRCC1 RNASE13 STRA6 TRPM6 RANBP17 AFAP1L1 GGACT C1QL1 CD248 MRPL39 LPGAT1 STK33 TAGLN DNAJC11 SRSF1 C19orf12 MAP4 CDK5R1 GCFC2 SLC36A1 R3HCC1L DCP2 R3HDM1 SLITRK6 EPB41L4A NKIRAS1 JMJD6 VPS37D DDB2 SH3D19 UPP1 EEF2K ABCC2 STK36 TBC1D1 SEC31B MVB12B C3 MAPK8IP2 GREB1 CSKMT CLDND1 DHRS3 RTN2 PRH2 IQCK ARHGEF25 EIF4E2 ARHGAP5 MSRB3 PARP4 TRPV1 FIG4 CRLS1 MMP24 NPHP1 SP4 ZNF850 PHF20 CNTLN F11R KIAA0586 MLLT6 SERBP1 SLC6A6 CACNB3 MED18 UBIAD1 ABCA3 NID1 GNB1L UNK OXNAD1 ZNF789 CAMK2N2 SLC22A3 PTPN4 TCF12 CD81 GNB4 FAS ZBED6 GPR180 GEMIN2 PANX2 ARHGEF26 BMP2K IRX4 ANKRD36 SNORC ZCCHC7 RHOF COQ10B FAM234B CEACAM5 PIK3R1 FANCF ACOT7 SCEL ZSCAN16 TMCO4 DOCK1 LHPP BASP1 SAXO6 FOXA1 PRPF3 IL6R CPT1B BATF2 SNRNP27 PODXL CLASP2 SPATA2 BLTP1 TIMMDC1 ZFHX4 IQCN MYBBP1A POU5F1 ZNF25 TCFL5 BDH1 CCDC9B TESK1 SIDT1 KRTAP19-8 OPA3 REC8 PDXP TSPYL1 ELK4 ZC3H12C TCAIM RALGDS MIB1 EHBP1L1 PTPRC CTU1 TPM1 INHBB ZMAT4 ZFP69B SEMA4F FAM228B HIF1A MBOAT2 RHOQ CCND3 TTC3 CEP15 BRMS1L HAUS3 SRXN1 H4C12 CRIM1 MYORG RC3H2 DCTN5 LTB SEC14L4 TBX18 CEP44 ZNF485 DMAP1 NSMCE1 AK4 ARL3 YPEL5 CUL7 SRSF4 COCH NALF2 TMEM41B ERGIC1 MAPKAP1 CCNB3 DRC4 ACTR3B SMG6 PRPSAP1 MAGED1 CPEB2 NDST2 GLUL CSNK1G1 TMEM185B MAN2B2 SON ZCRB1 FOXP1 RASD1 TRAK1 ANTXR2 CARD8 NRP2 ODAD4 STX8 PEPD ALPK2 GPATCH2L RAD54L2 MOCOS CAPRIN1 PPEF1 MAP2K4 OCLN RPH3AL BMPER ARRDC1 WWP2 CELSR3 N4BP2L2 S100PBP PRMT2 FAM50B STAT4 COMMD1 TBL2 SIRT7 DOCK6 RPF2 CILK1 TCEAL1 MEX3A CES1 CFAP45 MRPS10 TASP1 SLC35D4 PLA2G4A MRPS34 ZNF875 PURA POLRMT PLA2G4C B3GALNT2 EMSY TMPRSS11D TNPO3 ABRAXAS2 TSACC TGFB1I1 ITGB4 AFAP1L2 FAM217B TIRAP EXOC7 ALX4 HSPB8 ORMDL2
Column: 41598_2018_23338_MOESM3_ESM.xlsx-LogRatio-Unnamed_1
Caption: Supplemental Table 4

Genes (215): HJURP RAB4A NTF3 TNFAIP6 IL17RA PRKAR2B ADAMTS1 HS3ST3A1 TINAG PPP1R1A PIK3CD CLDN19 FERMT3 ENO2 AREG ST8SIA2 MBP PKNOX2 TACR2 ARHGAP11A FCRLA CYP51A1 SIAH3 SPN IGFBP3 EGR2 AKNA NTRK2 RASSF5 KIAA0408 TMEM267 PGR HLA-A BEX1 ITGB2 SHANK2 TLN2 ALOX5 DPF3 IHH LRRC27 C16orf86 GHRL ADGRL3 TSSC4 KLRC1 MTHFD1L GFI1B APLNR IL1A ARHGEF15 LILRB3 CDC7 SYT13 CBLN2 KLK3 OR10G7 EDN2 PGC SAMD3 BAIAP2 LCP2 WRNIP1 ASS1 SOX11 S1PR5 DNAJB1 PALMD PADI2 TGFBI OTUD7A ATP13A4 MARCO PROKR1 IL12RB1 ESPL1 CREM RIPOR3 GALNT14 PRSS16 ITGA2B GRINA TMEM89 MAP3K10 LRTM2 AOC1 MEX3A DPP6 CACYBP MTCL3 CD300LF DNAJB4 NIBAN3 COQ10B RUFY4 AFM SPAG11B IP6K3 PGAP1 COLQ FES GZMK ABHD15 BRIX1 SLC2A6 ITFG2 FAM107A DLC1 CST7 TESC SPP1 CLEC12B CD9 DCN RAB11FIP4 KCNN4 NBEAL2 TUBB1 ZCWPW1 MXD1 RBM3 CRIPTO FABP1 ASPNAT GRIN2B HTR1B EPB41L1 SEMA7A GARRE1 CLEC9A ATF3 CLEC2A TRMO CHAC1 ITGAL LZTS1 CD72 F8 TNFRSF13C SPATA31F1 KCNJ13 SLC7A5 SPACA1 GAD1 DISC1 RGS12 NLRP3 KCNG1 CX3CR1 BIN2 THEMIS2 GMNC ZNF354B ATXN7L1 OCRL C14orf93 BDKRB1 MFSD2B CD300E OAS3 MAT2A HIF3A CD68 SLC11A1 ZNF286A STON1 P2RY1 PSTPIP1 LPCAT2 SAYSD1 VPREB1 SLC6A3 APOLD1 SLC29A4 KCNA2 GP1BA KBTBD8 STK32C BRD10 ADAMTS4 RASD1 MYO1F CAPN12 NTM ATP1A3 BRF2 SERPIND1 KLRB1 APOBR ALOX12 DNASE2B YPEL1 ADAMTS7 CD81 NCF4 PDE4DIP NLRX1 IKZF1 PMEPA1 SPI1 ZBP1 VSIG1 GEM NR4A2 MID1 RELT CHORDC1 WIPF3 SPON2 NAB2 ZNF879 RAC2 KLF4 ERBB3 DNAJA1
Column: 41598_2018_23338_MOESM2_ESM.xlsx-Sheet0_2-Unnamed_1
Caption: Supplemental Table 3

Paper: PMC5865149
